Paper: PMC10113160
Source: Rummagene, which extracts columns of genes from supplementary tables. Genes are given as human symbols even where the study used another organism, and not in the table's order.

Column: 41594_2023_960_MOESM3_ESM.xlsx-Supp_Table_S2-Unnamed_1
Caption: (hTSCs)24, which can be differentiated in vitro and allow for easy genetic manipulation (Fig. **1**)  Supplementary tables 1–7
Genes (20): ACKR2, AZIN1, CEP85, CFAP68, CNDP2, CRYL1, CYP19A1, IGF1R, KATNBL1, LRIG2, MID1, MME, PRL, PTN, SEMA6D, SLC66A2, ST6GAL1, TACC3, ZNF292, ZNF713

Column: 41594_2023_960_MOESM3_ESM.xlsx-Supp_Table_S3-Unnamed_1
Caption: (hTSCs)24, which can be differentiated in vitro and allow for easy genetic manipulation (Fig. **1**)  Supplementary tables 1–7
Genes (12): BCAT1, HIGD1A, IGSF23, KCTD14, KRCC1, LY6E, MYOF, SLC44A3, SRGAP1, THRSP, TRIM27, ZFP42

Column: 41594_2023_960_MOESM3_ESM.xlsx-Supp_Table_S4-Unnamed_1
Caption: (hTSCs)24, which can be differentiated in vitro and allow for easy genetic manipulation (Fig. **1**)  Supplementary tables 1–7
Genes (5): ADAM9, CSF1R, ENG, PSG5, TWIST1
